Paper: PMC8990272
Gene lists read by software from the paper's tables and supplementary files (Rummagene). Names were converted to human gene symbols, whatever the organism studied; row order is not kept.

Column: 12539_2022_513_MOESM6_ESM.xlsx-gene_num_of_BPs-Gene
Caption: Supplementary file6 (XLSX 55 KB)
Genes (90): ADGRG1, AGRN, AGT, ALB, ANXA2, APCS, BMP5, C3, CD44, CFB, COL18A1, COL4A2, CRP, CRTAP, CTRB1, CTRB2, CTSB, CTSD, CXCL6, DEFB1, FAM3B, FGB, FGG, GCG, GPI, GRN, GSN, GUCA2A, HABP2, IGFBP7, IL1B, IL32, ISG15, ITIH5, KLK1, LCN2, LEFTY1, LGALS3BP, LGALS9, LOXL4, LRG1, LYZ, MDK, MIF, MMP1, MMP7, MUC1, MUC13, MUC20, NMB, NPC2, OLFM4, P4HB, PCSK2, PDGFD, PLA2G1B, PNLIP, PPIA, PPIB, PRG4, PRSS1, PRSS2, PRSS23, PRSS3, RARRES2, REG1A, REG1B, REG3A, REG3G, RNASE1, SCG2, SDC4, SELENOP, SERPINA1, SERPINA3, SERPINA4, SERPINA5, SERPINA6, SERPING1, SMOC1, SPINK1, SPP1, TEX264, TFRC, TNFSF10, TTR, VGF, VTN, VWA1, WFDC2

Column: 12539_2022_513_MOESM4_ESM.xlsx-DEG_covid_all_cell_type-Unnamed_0; 12539_2022_513_MOESM4_ESM.xlsx-DEG_covid_all_cell_type-gene
Caption: Supplementary file4 (XLSX 323 KB)
Genes (806): ACAA1, ACAA2, ACADS, ACADVL, ACAT1, ACAT2, ACSM3, ACTB, ACTG1, ADAR, ADGRG1, ADH1C, ADI1, AGPAT2, AGRN, AGT, AHCYL1, AKAP7, AKR1A1, AKR1C2, AKR1C3, AKR7A2, ALB, ALDH1A1, ALDH1A3, ALDH7A1, ALDOB, ALG5, ALKBH7, AMBP, ANAPC15, ANPEP, ANTKMT, ANXA2, ANXA4, ANXA9, AP1M2, APCS, APEH, APEX1, APH1A, APLP2, APP, APRT, AQP1, AQP3, ARF5, ARL4D, ARL6IP4, ARL6IP5, ARPC3, ARSL, ASAH1, ASAP1, ASS1, ATF3, ATP1A1, ATP1B1, ATP5F1A, ATP5F1B, ATP5F1C, ATP5F1D, ATP5F1E, ATP5MC2, ATP5MC3, ATP5MG, ATP5PB, ATP5PF, ATP6V0E1, B2M, BACE2, BBLN, BBX, BCAM, BDH2, BEX3, BHLHE40, BICC1, BIRC3, BMF, BMP5, BNIP3, BTG2, C12orf75, C19orf53, C2CD4A, C3, CADM1, CALD1, CALM3, CALR, CAMK2G, CAMTA2, CAPN1, CARD6, CARHSP1, CAT, CCDC198, CCN2, CD151, CD24, CD36, CD44, CD74, CD99, CDC42EP1, CDCP1, CDKN1A, CELA2A, CELA3A, CELA3B, CFB, CFTR, CHGB, CHST9, CIAO2A, CIB1, CITED2, CLDN1, CLDN10, CLDN2, CLDN3, CLDN4, CLDN7, CLINT1, CLPS, CLTRN, CMPK1, CMTM7, CNDP2, CNN3, COL18A1, COL4A2, COMMD9, COMTD1, CORO1B, COX4I1, COX5B, COX6A1, COX6B1, COX7C, COXFA4, COXFA4L3, CPA1, CPB1, CPE, CRP, CRTAP, CRYBA2, CRYZ, CTRB1, CTRB2, CTSA, CTSB, CTSD, CTSH, CTSZ, CXCL6, CXCL8, CXXC5, CYB5A, CYBA, CYP1A1, CYP1B1, DAD1, DALRD3, DAZAP2, DBI, DCDC2, DDAH2, DDIT4, DDR1, DECR1, DEFB1, DEPP1, DHRS2, DHRS3, DNAJC12, DNAJC15, DNASE2, DNPH1, DPP7, DTX3L, DUOX2, DUOXA2, DUSP1, DUSP23, DUSP5, ECHDC1, ECHDC2, ECHS1, EEF1A1, EIF1, EIF1AY, EIF2AK2, EIF3F, EIF3K, EIF3L, ELF3, ELL2, ENAH, ENO1, ENPP2, EPAS1, EPHX1, EPSTI1, ERGIC3, ERICH5, ERP29, FADS2, FAIM, FAM135A, FAM3B, FBXO34, FBXO9, FCGRT, FDFT1, FDPS, FDX1, FGB, FGFBP1, FGFR4, FGG, FGL1, FHIT, FIS1, FKBP11, FKBP8, FLOT1, FLOT2, FLRT2, FOS, FOSL1, FTH1, FTL, FUCA1, FURIN, FUT6, FXYD2, FXYD5, G0S2, GABARAP, GABARAPL1, GAD2, GADD45A, GADD45B, GAMT, GATM, GC, GCG, GET3, GGT1, GJB1, GJD2, GLB1, GLMP, GLRX, GLUL, GMCL1, GMDS, GMNN, GNAS, GNPTG, GOLPH3, GP2, GPAA1, GPAT3, GPI, GPX2, GRN, GSN, GSTA1, GSTK1, GSTM3, GSTP1, GSTZ1, GTF2I, GTF3A, GUCA2A, GUCY1A1, GUCY1B1, GYG1, GYPC, H1-2, H3-3A, H4C3, HABP2, HADH, HADHB, HCFC1R1, HDHD3, HEG1, HEXB, HHEX, HIGD2A, HLA-B, HLA-C, HLA-DMA, HLA-DRA, HMGA1, HMGB1, HMGN3, HMOX1, HNF1B, HNMT, HNRNPA2B1, HS3ST1, HS6ST1, HSD17B11, HSD17B2, HSP90AA1, HSP90AB1, HSP90B1, HTR3A, HYI, IAPP, ID1, ID2, ID3, IDH1, IDH2, IDS, IER2, IER3, IFI27L2, IFI35, IFI6, IFIT1, IFIT2, IFIT3, IFITM2, IFITM3, IGFBP6, IGFBP7, IL1B, IL32, INS, INSIG1, IRF7, ISG15, ISL1, ISYNA1, ITGA2, ITGAV, ITGB1, ITIH5, ITM2B, ITM2C, IVNS1ABP, JUNB, KCNJ15, KIF12, KLF10, KLF4, KLF6, KLHDC2, KLHDC8A, KLHL41, KLK1, KRT18, KRT8, KRTCAP3, LAD1, LAMB3, LAMC2, LAMP1, LAMTOR1, LAP3, LAPTM4A, LAPTM4B, LCN2, LDHA, LEFTY1, LGALS2, LGALS3BP, LGALS4, LGALS9, LIMD2, LIMK2, LLGL2, LMNA, LMO1, LOXL4, LRG1, LRP10, LRRC42, LY6E, LYPD1, LYZ, MAFB, MAGED1, MALL, MARCKSL1, MDH2, MDK, MEIS2, MET, MFF, MGLL, MGST2, MGST3, MID1, MIF, MISP, MLEC, MMP1, MMP24OS, MMP7, MNS1, MOSPD3, MPC2, MPST, MRC1, MRPL18, MRPL51, MRPS6, MRPS7, MT1F, MT1G, MT1M, MT2A, MTHFD2, MTUS1, MUC1, MUC13, MUC20, MVB12A, MVP, MX1, MXRA5, MYC, MYL6, MYL9, NAALADL2, NBDY, NCAM1, NCEH1, NCF2, NCK2, NDRG1, NDRG2, NDUFA10, NDUFA11, NDUFA12, NDUFAF3, NDUFB10, NDUFB11, NDUFB4, NDUFB7, NDUFS2, NDUFS3, NDUFS5, NDUFS7, NDUFV1, NEDD8, NEURL3, NFIA, NFIB, NFKBIA, NHERF1, NICOL1, NINJ1, NIPSNAP1, NIPSNAP2, NMB, NME2, NME3, NNMT, NOP10, NOP53, NPC2, NPTX2, NPY, NQO1, NR0B2, NR5A2, NRDC, NTRK2, NUCB2, NUDT14, OAS1, OAS3, OCIAD2, OLFM4, ONECUT2, OS9, P4HB, PAFAH1B3, PAPSS2, PARP14, PARP9, PARVB, PBX3, PBXIP1, PCSK1, PCSK1N, PCSK2, PDCD4, PDE3B, PDE4DIP, PDE5A, PDGFD, PDHA1, PDIA3, PDIA4, PDIA5, PDIA6, PDLIM1, PDLIM3, PDLIM4, PEBP1, PEMT, PEPD, PFDN5, PFKL, PGCKA1, PGK1, PHF11, PHGDH, PHLDA1, PHLDA2, PI3, PIH1D1, PIK3AP1, PIN4, PKHD1, PKM, PLA2G1B, PLAAT4, PLAUR, PLCE1, PLEKHB1, PLEKHJ1, PLK2, PLOD2, PLPP2, PLPP5, PLSCR1, PMEPA1, PNKD, PNLIP, PON2, POP4, PPA2, PPCS, PPDPF, PPIA, PPIB, PPIC, PPP1CB, PPP1R15A, PPP1R1A, PPP1R1B, PPP2R1A, PPY, PRDX1, PRDX2, PRDX3, PRG4, PROM1, PROX1, PRPSAP1, PRR13, PRSS1, PRSS2, PRSS23, PRSS3, PRUNE2, PSMB10, PSMB8, PSMB9, PSME1, PSME2, PTMA, PTP4A3, PTPRK, PTRHD1, PYCARD, RAB11B, RAB13, RAB17, RAB20, RAB25, RAB3B, RAB3IP, RABGAP1L, RAMP1, RARRES2, RASD1, RASSF7, RBM3, RBM39, RBP1, RBP4, REEP6, REG1A, REG1B, REG3A, REG3G, REX1BD, RGS4, RHBDD2, RHOB, RIC3, RIGI, RNASE1, RNF213, RNF5, RNF7, RPN1, RSAD2, RSRC2, RTP4, S100A10, S100A11, S100A6, S100A9, SAFB2, SAMD11, SAMD9, SARAF, SAT1, SAT2, SCAND1, SCD5, SCG2, SCG3, SCG5, SCGN, SCTR, SDC4, SDF2L1, SDHA, SDHC, SEC11C, SELENOP, SEMA4B, SEPHS2, SEPTIN9, SERF2, SERINC2, SERPINA1, SERPINA3, SERPINA4, SERPINA5, SERPINA6, SERPINB1, SERPINB2, SERPING1, SFN, SFRP5, SGMS2, SH3BGRL, SHISAL2B, SIL1, SLC12A2, SLC25A3, SLC25A5, SLC25A6, SLC30A8, SLC35B2, SLC37A4, SLC38A4, SLC3A1, SLC3A2, SLC40A1, SLC44A3, SLC4A4, SLC66A3, SLPI, SMARCE1, SMIM14, SMIM22, SMOC1, SMPDL3B, SNRPD3, SNX17, SNX6, SOCS2, SOCS3, SORBS2, SOX4, SOX9, SP100, SPC25, SPG21, SPINK1, SPP1, SPTSSA, SRP14, SRP9, SRSF2, SST, STAP2, STARD10, STAT1, STMN1, SUCLG1, SUMF1, SUMO2, SURF1, SYNE2, SYNGR1, SYNPO, SYT5, SYT8, TACC1, TACSTD2, TAF15, TAGLN2, TBC1D16, TC2N, TCEA3, TCEAL8, TCEAL9, TEAD2, TECR, TESC, TEX264, TFDP2, TFRC, TGFA, THAP4, TIPARP, TKT, TM4SF1, TM4SF4, TM7SF2, TM7SF3, TMC4, TMEM120A, TMEM141, TMEM147, TMEM160, TMEM183A, TMEM219, TMEM236, TMEM256, TMEM37, TMEM38B, TMEM87B, TMEM9, TMEM97, TMEM98, TMOD1, TMSB4X, TNFRSF12A, TNFSF10, TP53I3, TPGS2, TPI1, TPM1, TPST2, TRAM1, TRAPPC2L, TRAPPC6A, TRIP6, TSHZ2, TSPAN15, TSPAN2, TSPAN6, TSPAN8, TSPO, TST, TSTD1, TTC3, TTR, TTYH1, TUBA1A, TUBA1B, TUBA1C, TUBA4A, TUBB, TUBB4B, TUSC3, TWF2, TXN2, UBC, UBE2L6, UBXN4, UFC1, UFD1, UGT2A3, UGT2B15, UNC5CL, UQCRB, UQCRC1, UQCRQ, VAV3, VCAM1, VGF, VIM, VLDLR, VTN, VWA1, WBP1, WFDC2, WLS, WNK2, XBP1, ZBTB20, ZFP36, ZFP36L1, ZMIZ1, ZNF428, ZNF444

Column: 12539_2022_513_MOESM4_ESM.xlsx-Upregulated_DEGs_all_cell_type-Unnamed_0; 12539_2022_513_MOESM4_ESM.xlsx-Upregulated_DEGs_all_cell_type-gene
Caption: Supplementary file4 (XLSX 323 KB)
Genes (696): ACAA1, ACAA2, ACADS, ACADVL, ACAT1, ACAT2, ACSM3, ACTB, ACTG1, ADAR, ADGRG1, ADH1C, ADI1, AGPAT2, AGRN, AGT, AHCYL1, AKAP7, AKR1A1, AKR1C2, AKR1C3, AKR7A2, ALB, ALDH1A1, ALDH7A1, ALDOB, ALG5, ALKBH7, AMBP, ANAPC15, ANPEP, ANTKMT, ANXA2, ANXA4, ANXA9, AP1M2, APCS, APEH, APEX1, APH1A, APLP2, APP, APRT, AQP1, ARF5, ARL4D, ARL6IP4, ARL6IP5, ARPC3, ARSL, ASAH1, ASAP1, ASS1, ATP1A1, ATP1B1, ATP5F1A, ATP5F1B, ATP5F1C, ATP5F1E, ATP5MC2, ATP5MC3, ATP5MG, ATP5PB, ATP5PF, ATP6V0E1, B2M, BACE2, BBLN, BBX, BCAM, BDH2, BEX3, BHLHE40, BICC1, BMF, BMP5, BNIP3, BTG2, C12orf75, C2CD4A, C3, CADM1, CALD1, CALM3, CALR, CAMK2G, CAPN1, CARD6, CARHSP1, CAT, CCDC198, CD151, CD24, CD36, CD44, CD74, CD99, CDC42EP1, CDKN1A, CFB, CFTR, CHGB, CHST9, CIAO2A, CIB1, CLDN10, CLDN2, CLDN3, CLDN4, CLDN7, CLINT1, CLTRN, CMPK1, CMTM7, CNDP2, CNN3, COL18A1, COL4A2, COMMD9, COMTD1, CORO1B, COX4I1, COX5B, COX6B1, COX7C, COXFA4, COXFA4L3, CPA1, CPB1, CRP, CRTAP, CRYZ, CTRB1, CTRB2, CTSA, CTSB, CTSD, CTSH, CTSZ, CXCL6, CXXC5, CYB5A, CYBA, DALRD3, DAZAP2, DBI, DCDC2, DDAH2, DDIT4, DDR1, DECR1, DEFB1, DEPP1, DHRS2, DHRS3, DNAJC12, DNAJC15, DNASE2, DNPH1, DPP7, DTX3L, DUOXA2, DUSP23, ECHDC1, ECHDC2, ECHS1, EEF1A1, EIF1AY, EIF2AK2, EIF3F, EIF3K, EIF3L, ELF3, ELL2, ENAH, ENPP2, EPAS1, EPHX1, EPSTI1, ERGIC3, ERICH5, ERP29, FADS2, FAIM, FAM135A, FAM3B, FBXO34, FBXO9, FCGRT, FDFT1, FDPS, FDX1, FGB, FGFR4, FGG, FGL1, FHIT, FIS1, FKBP11, FKBP8, FLOT1, FLOT2, FLRT2, FOS, FTH1, FUCA1, FURIN, FUT6, FXYD2, GABARAP, GABARAPL1, GADD45B, GAMT, GATM, GCG, GET3, GGT1, GJB1, GJD2, GLB1, GLMP, GLRX, GLUL, GMCL1, GMDS, GMNN, GNAS, GNPTG, GOLPH3, GPAA1, GPI, GPX2, GRN, GSN, GSTA1, GSTK1, GSTM3, GSTP1, GSTZ1, GTF2I, GUCA2A, GUCY1A1, GUCY1B1, GYG1, GYPC, H3-3A, H4C3, HABP2, HADHB, HCFC1R1, HDHD3, HEG1, HEXB, HHEX, HIGD2A, HLA-B, HLA-C, HLA-DMA, HLA-DRA, HMGB1, HMGN3, HMOX1, HNF1B, HNMT, HNRNPA2B1, HS3ST1, HS6ST1, HSD17B11, HSD17B2, HSP90B1, HTR3A, HYI, ID1, ID2, ID3, IDH1, IDH2, IDS, IER2, IER3, IFI27L2, IFI35, IFI6, IFIT1, IFIT2, IFIT3, IFITM2, IFITM3, IGFBP6, IGFBP7, IL1B, IL32, INSIG1, IRF7, ISG15, ISL1, ISYNA1, ITGAV, ITGB1, ITIH5, ITM2B, ITM2C, IVNS1ABP, JUNB, KCNJ15, KIF12, KLF10, KLHDC2, KLHDC8A, KLHL41, KLK1, KRT18, KRT8, KRTCAP3, LAD1, LAMP1, LAMTOR1, LAP3, LAPTM4A, LAPTM4B, LCN2, LDHA, LEFTY1, LGALS2, LGALS3BP, LGALS4, LGALS9, LIMD2, LIMK2, LLGL2, LMNA, LMO1, LOXL4, LRG1, LRP10, LRRC42, LY6E, LYPD1, LYZ, MAGED1, MARCKSL1, MDH2, MDK, MEIS2, MFF, MGST2, MGST3, MID1, MIF, MLEC, MMP1, MMP24OS, MMP7, MNS1, MOSPD3, MPC2, MPST, MRC1, MRPS7, MT1F, MT1G, MT1M, MTUS1, MUC1, MUC13, MUC20, MVB12A, MVP, MX1, MXRA5, MYL6, MYL9, NAALADL2, NBDY, NCAM1, NCF2, NCK2, NDRG1, NDRG2, NDUFA10, NDUFAF3, NDUFB10, NDUFB11, NDUFB4, NDUFB7, NDUFS2, NDUFS3, NDUFS5, NDUFS7, NDUFV1, NEURL3, NFIA, NFIB, NHERF1, NICOL1, NINJ1, NIPSNAP1, NIPSNAP2, NMB, NME2, NME3, NNMT, NOP53, NPC2, NQO1, NR0B2, NR5A2, NRDC, NTRK2, NUCB2, NUDT14, OAS1, OAS3, OCIAD2, OLFM4, ONECUT2, OS9, P4HB, PAFAH1B3, PAPSS2, PARP14, PARP9, PBX3, PBXIP1, PCSK2, PDCD4, PDE3B, PDE4DIP, PDE5A, PDGFD, PDHA1, PDIA3, PDIA4, PDIA5, PDIA6, PDLIM1, PDLIM3, PDLIM4, PEBP1, PEMT, PEPD, PFDN5, PFKL, PGCKA1, PGK1, PHF11, PHGDH, PIH1D1, PIK3AP1, PIN4, PKHD1, PKM, PLA2G1B, PLAAT4, PLEKHB1, PLEKHJ1, PLK2, PLOD2, PLPP2, PLPP5, PLSCR1, PMEPA1, PNKD, PNLIP, PON2, PPA2, PPCS, PPDPF, PPIA, PPIB, PPIC, PPP1CB, PPP1R1B, PPP2R1A, PRDX2, PRDX3, PRG4, PROM1, PROX1, PRPSAP1, PRR13, PRSS1, PRSS2, PRSS23, PRSS3, PRUNE2, PSMB10, PSMB8, PSMB9, PSME1, PSME2, PTMA, PTP4A3, PTPRK, PTRHD1, PYCARD, RAB11B, RAB13, RAB17, RAB20, RAB25, RAB3IP, RABGAP1L, RAMP1, RARRES2, RASD1, RASSF7, RBM3, RBM39, RBP1, REEP6, REG1A, REG1B, REG3A, REG3G, REX1BD, RGS4, RHBDD2, RHOB, RIC3, RIGI, RNASE1, RNF213, RNF5, RPN1, RSAD2, RSRC2, RTP4, S100A11, SAFB2, SAMD11, SAMD9, SARAF, SAT1, SAT2, SCAND1, SCD5, SCG2, SCTR, SDC4, SDHA, SDHC, SEC11C, SELENOP, SEMA4B, SEPHS2, SEPTIN9, SERF2, SERINC2, SERPINA1, SERPINA3, SERPINA4, SERPINA5, SERPINA6, SERPINB1, SERPING1, SFRP5, SH3BGRL, SIL1, SLC12A2, SLC25A3, SLC25A5, SLC25A6, SLC30A8, SLC35B2, SLC37A4, SLC38A4, SLC3A1, SLC40A1, SLC44A3, SLC4A4, SLC66A3, SMARCE1, SMIM14, SMIM22, SMOC1, SMPDL3B, SNRPD3, SNX17, SNX6, SOCS2, SOCS3, SORBS2, SOX4, SOX9, SP100, SPC25, SPG21, SPINK1, SPP1, SPTSSA, SRP14, SRP9, SRSF2, STAP2, STARD10, STAT1, SUCLG1, SUMF1, SUMO2, SURF1, SYNE2, SYNGR1, SYNPO, SYT5, SYT8, TACC1, TACSTD2, TAF15, TAGLN2, TBC1D16, TC2N, TCEA3, TCEAL8, TCEAL9, TEAD2, TECR, TESC, TEX264, TFDP2, TFRC, THAP4, TKT, TM4SF1, TM4SF4, TM7SF2, TM7SF3, TMC4, TMEM120A, TMEM141, TMEM147, TMEM160, TMEM183A, TMEM219, TMEM236, TMEM256, TMEM37, TMEM87B, TMEM9, TMEM97, TMEM98, TMOD1, TMSB4X, TNFSF10, TP53I3, TPGS2, TPI1, TPM1, TPST2, TRAM1, TRAPPC2L, TRAPPC6A, TRIP6, TSHZ2, TSPAN15, TSPAN2, TSPAN6, TSPAN8, TSPO, TST, TSTD1, TTC3, TTR, TTYH1, TUBA1A, TUBB, TUSC3, TWF2, TXN2, UBE2L6, UBXN4, UFC1, UGT2A3, UGT2B15, UNC5CL, UQCRB, UQCRC1, UQCRQ, VAV3, VCAM1, VGF, VIM, VLDLR, VTN, VWA1, WBP1, WFDC2, WLS, WNK2, XBP1, ZBTB20, ZFP36, ZFP36L1, ZMIZ1, ZNF428, ZNF444

Column: 12539_2022_513_MOESM4_ESM.xlsx-Acinar_DEGs-Unnamed_0; 12539_2022_513_MOESM4_ESM.xlsx-Acinar_DEGs-gene
Caption: Supplementary file4 (XLSX 323 KB)
Genes (141): AGT, AKR1C3, ALB, ALDOB, ANPEP, ANXA4, B2M, BBLN, BNIP3, C3, CALR, CCN2, CD24, CD74, CELA3A, CELA3B, CFB, CIAO2A, CLDN10, CNN3, COXFA4, COXFA4L3, CPE, CRYBA2, CTSH, CYB5A, DBI, DEFB1, DUOXA2, DUSP1, DUSP23, EIF1, EIF2AK2, FAM3B, FDFT1, FDPS, FGG, FGL1, FKBP11, FLRT2, FTH1, G0S2, GAD2, GATM, GJB1, GP2, GPX2, GSTA1, GSTM3, GSTP1, H3-3A, HSP90AA1, HTR3A, IAPP, IDH2, IFI6, IFITM2, IFITM3, IL32, INS, ISG15, KRTCAP3, LAPTM4A, LDHA, LGALS2, LY6E, LYPD1, LYZ, MAFB, MIF, MMP1, MMP7, MT1F, MT1M, MUC1, MX1, MXRA5, NINJ1, NME2, NNMT, NPY, NQO1, OCIAD2, OLFM4, PARP14, PCSK1N, PDCD4, PDIA6, PGK1, PLAAT4, PLSCR1, PPIA, PPP1CB, PRSS2, PSMB10, PSMB8, PSME1, RARRES2, RBP1, RBP4, REG1A, REG3A, REG3G, RNASE1, SARAF, SCG3, SCG5, SCGN, SDC4, SERINC2, SERPINA3, SERPINA4, SERPINA5, SERPING1, SLC25A3, SLC25A5, SLC66A3, SLPI, SMIM14, SPINK1, SPP1, SST, STAT1, TC2N, TCEA3, TKT, TMEM87B, TMEM97, TMSB4X, TNFSF10, TPI1, TPST2, TRAM1, TSPO, TTR, TUBB, UGT2A3, VIM, VTN, XBP1, ZFP36L1

Column: 12539_2022_513_MOESM4_ESM.xlsx-Ductal_DEGs-Unnamed_0; 12539_2022_513_MOESM4_ESM.xlsx-Ductal_DEGs-gene
Caption: Supplementary file4 (XLSX 323 KB)
Genes (614): ACAA1, ACAA2, ACADS, ACADVL, ACAT2, ACSM3, ACTG1, ADAR, ADH1C, ADI1, AGPAT2, AGRN, AGT, AHCYL1, AKAP7, AKR1A1, AKR7A2, ALB, ALDH1A1, ALDH1A3, ALDH7A1, ALG5, ALKBH7, AMBP, ANAPC15, ANPEP, ANTKMT, ANXA4, ANXA9, AP1M2, APCS, APEH, APEX1, APH1A, APLP2, APP, APRT, AQP1, AQP3, ARF5, ARL6IP4, ARL6IP5, ARPC3, ARSL, ASAH1, ASS1, ATF3, ATP1A1, ATP1B1, ATP5F1A, ATP5F1B, ATP5F1C, ATP5MC2, ATP5MC3, ATP5MG, ATP5PB, ATP5PF, ATP6V0E1, BACE2, BBLN, BBX, BCAM, BDH2, BEX3, BICC1, BIRC3, BMF, C12orf75, C3, CADM1, CALM3, CALR, CAPN1, CARD6, CAT, CCDC198, CD151, CD24, CD74, CDC42EP1, CDCP1, CDKN1A, CELA2A, CELA3A, CELA3B, CFB, CFTR, CHST9, CIAO2A, CITED2, CLDN1, CLDN10, CLDN2, CLDN3, CLDN4, CLINT1, CLPS, CLTRN, CMPK1, CMTM7, CNDP2, CNN3, COL18A1, COL4A2, COMMD9, COMTD1, CORO1B, COX4I1, COX5B, COX6B1, COX7C, COXFA4, CPA1, CRP, CRTAP, CRYZ, CTSA, CTSB, CTSD, CTSH, CXCL6, CXCL8, CXXC5, CYB5A, CYBA, CYP1A1, CYP1B1, DALRD3, DAZAP2, DBI, DCDC2, DDAH2, DECR1, DEFB1, DHRS3, DNAJC15, DNASE2, DNPH1, DPP7, DUOX2, DUOXA2, DUSP1, DUSP23, DUSP5, ECHDC1, ECHDC2, ECHS1, EEF1A1, EIF1, EIF1AY, EIF2AK2, EIF3F, EIF3K, EIF3L, ELF3, ENAH, EPHX1, EPSTI1, ERGIC3, ERICH5, ERP29, FADS2, FAIM, FAM3B, FBXO34, FBXO9, FCGRT, FDFT1, FDPS, FDX1, FGFBP1, FGFR4, FGG, FHIT, FIS1, FKBP8, FLOT2, FLRT2, FOSL1, FTL, FUCA1, FURIN, FUT6, FXYD2, FXYD5, G0S2, GABARAP, GABARAPL1, GAD2, GADD45A, GAMT, GATM, GCG, GET3, GGT1, GJB1, GLB1, GLMP, GMCL1, GMDS, GMNN, GNPTG, GOLPH3, GP2, GPAA1, GPAT3, GPI, GPX2, GRN, GSN, GSTK1, GSTM3, GSTP1, GSTZ1, GTF2I, GUCA2A, GUCY1A1, GUCY1B1, GYPC, H1-2, H3-3A, H4C3, HABP2, HADHB, HCFC1R1, HDHD3, HEG1, HEXB, HHEX, HIGD2A, HLA-B, HLA-C, HLA-DMA, HLA-DRA, HMGA1, HMGB1, HMGN3, HMOX1, HNF1B, HNMT, HS3ST1, HS6ST1, HSD17B11, HSD17B2, HSP90AB1, HSP90B1, HYI, IAPP, IDH1, IDH2, IER3, IFI27L2, IFI35, IFI6, IFIT1, IFIT2, IFIT3, IFITM2, IFITM3, IGFBP6, IGFBP7, IL32, INS, ISG15, ISYNA1, ITGA2, ITGB1, ITIH5, ITM2B, ITM2C, KCNJ15, KIF12, KLF4, KLF6, KLHDC2, KRT8, KRTCAP3, LAD1, LAMB3, LAMC2, LAMP1, LAMTOR1, LAP3, LAPTM4A, LAPTM4B, LCN2, LEFTY1, LGALS2, LGALS3BP, LGALS4, LGALS9, LIMD2, LIMK2, LLGL2, LRG1, LRP10, LY6E, LYPD1, LYZ, MAGED1, MALL, MARCKSL1, MDK, MEIS2, MET, MFF, MGLL, MGST2, MGST3, MID1, MIF, MISP, MLEC, MMP24OS, MMP7, MNS1, MOSPD3, MPC2, MPST, MRPS7, MT1F, MT2A, MTHFD2, MUC20, MVB12A, MVP, MX1, MYC, MYL6, MYL9, NAALADL2, NBDY, NCAM1, NCEH1, NCF2, NCK2, NDRG2, NDUFA10, NDUFAF3, NDUFB10, NDUFB11, NDUFB4, NDUFB7, NDUFS2, NDUFS3, NDUFS5, NDUFS7, NDUFV1, NEURL3, NFIA, NFIB, NFKBIA, NHERF1, NICOL1, NINJ1, NIPSNAP1, NIPSNAP2, NMB, NME3, NNMT, NOP53, NPC2, NPY, NR0B2, NR5A2, NTRK2, NUDT14, OAS1, OAS3, OCIAD2, OLFM4, ONECUT2, P4HB, PAFAH1B3, PARP14, PARP9, PBX3, PBXIP1, PCSK1, PCSK1N, PDCD4, PDE5A, PDGFD, PDHA1, PDIA3, PDIA4, PDIA5, PDIA6, PDLIM1, PDLIM3, PEBP1, PEPD, PFDN5, PFKL, PGCKA1, PHGDH, PHLDA1, PHLDA2, PI3, PIH1D1, PIK3AP1, PIN4, PKHD1, PLAAT4, PLAUR, PLEKHB1, PLEKHJ1, PLK2, PLPP2, PLPP5, PLSCR1, PMEPA1, PNKD, PON2, PPA2, PPCS, PPDPF, PPIA, PPIB, PPIC, PPP1CB, PPP1R15A, PPP1R1B, PPP2R1A, PPY, PRDX2, PRDX3, PROM1, PROX1, PRPSAP1, PSMB10, PSMB8, PSMB9, PSME1, PSME2, PTPRK, PTRHD1, PYCARD, RAB11B, RAB13, RAB17, RAB20, RAB25, RAB3B, RABGAP1L, RAMP1, RASSF7, RBM3, RBP1, RBP4, REEP6, REG3A, REG3G, REX1BD, RHBDD2, RHOB, RIGI, RNF5, RPN1, RTP4, S100A6, S100A9, SAMD9, SARAF, SAT1, SAT2, SCAND1, SCD5, SCG3, SCG5, SCTR, SDHA, SDHC, SEC11C, SELENOP, SEPHS2, SEPTIN9, SERF2, SERINC2, SERPINA1, SERPINA3, SERPINA4, SERPINA5, SERPINA6, SERPINB2, SERPING1, SFN, SFRP5, SGMS2, SH3BGRL, SLC12A2, SLC25A3, SLC25A6, SLC35B2, SLC37A4, SLC3A1, SLC3A2, SLC40A1, SLC44A3, SLC4A4, SLC66A3, SLPI, SMARCE1, SMIM22, SMPDL3B, SNRPD3, SNX17, SNX6, SORBS2, SOX4, SOX9, SP100, SPG21, SPINK1, SPP1, SPTSSA, SRP14, SRP9, SST, STAP2, STARD10, STAT1, SUCLG1, SUMF1, SUMO2, SURF1, SYNE2, SYNGR1, SYNPO, SYT8, TACC1, TAF15, TBC1D16, TC2N, TCEA3, TCEAL8, TCEAL9, TEAD2, TECR, TESC, TEX264, TFDP2, TFRC, TGFA, THAP4, TIPARP, TM4SF1, TM4SF4, TM7SF2, TM7SF3, TMC4, TMEM120A, TMEM141, TMEM147, TMEM160, TMEM183A, TMEM219, TMEM256, TMEM37, TMEM38B, TMEM9, TMEM97, TMEM98, TMSB4X, TNFRSF12A, TNFSF10, TP53I3, TPGS2, TPI1, TPM1, TRAM1, TRAPPC2L, TRAPPC6A, TRIP6, TSHZ2, TSPAN15, TSPAN6, TSPAN8, TSPO, TST, TSTD1, TTC3, TTR, TTYH1, TUBA1A, TUBA1B, TUBA1C, TUBB4B, TUSC3, TWF2, TXN2, UBC, UBE2L6, UBXN4, UFC1, UGT2A3, UGT2B15, UNC5CL, UQCRB, UQCRC1, UQCRQ, VAV3, VCAM1, VWA1, WBP1, WFDC2, WLS, WNK2, ZBTB20, ZFP36, ZFP36L1, ZMIZ1, ZNF428, ZNF444

Column: 12539_2022_513_MOESM4_ESM.xlsx-Alpha_DEGs-Unnamed_0; 12539_2022_513_MOESM4_ESM.xlsx-Alpha_DEGs-gene
Caption: Supplementary file4 (XLSX 323 KB)
Genes (103): ACADVL, ADGRG1, ALB, ALDH1A1, APP, ATP1B1, BBLN, BTG2, C19orf53, CALR, CAMK2G, CD24, CD36, CD44, CHGB, CLDN3, CLDN7, COX6A1, CPB1, CTRB1, CTSB, DEPP1, EIF2AK2, ENO1, ENPP2, FLOT1, FOS, GATM, GC, GLUL, IFI35, IFI6, IFITM2, IFITM3, IL32, INS, INSIG1, IRF7, ISG15, ISL1, IVNS1ABP, KLHL41, LOXL4, LY6E, MMP7, MRC1, MT1G, MUC13, MX1, NDUFS5, NEDD8, NUCB2, OLFM4, OS9, PAPSS2, PARP14, PCSK2, PDE3B, PDE4DIP, PDIA3, PDLIM4, PEMT, PLA2G1B, PLCE1, PLSCR1, PNLIP, PRSS1, PRSS2, PTP4A3, RBM3, REG1A, REG1B, REG3A, RGS4, RHOB, RNF213, RNF7, RSAD2, RSRC2, S100A10, S100A6, SARAF, SCG2, SDC4, SLC30A8, SLC35B2, SLC38A4, SMOC1, SPC25, SPINK1, SPP1, SRSF2, SST, STAT1, SYT5, TACSTD2, TM4SF4, TMEM236, TPM1, TSPAN2, TTR, VLDLR, ZFP36L1

Column: 12539_2022_513_MOESM4_ESM.xlsx-BEta__DEGs-Unnamed_0; 12539_2022_513_MOESM4_ESM.xlsx-BEta__DEGs-gene
Caption: Supplementary file4 (XLSX 323 KB)
Genes (141): ACAT1, AGPAT2, AKR1C2, ALB, ANXA2, ANXA4, ARL4D, ASAP1, ATP5F1D, ATP5F1E, BBLN, BCAM, BHLHE40, BMP5, C2CD4A, CALD1, CAMTA2, CARHSP1, CD24, CD99, CDKN1A, CIB1, CLDN4, CLDN7, CTRB1, CTSZ, DDIT4, DDR1, DEPP1, DHRS2, DNAJC12, DTX3L, ELL2, EPAS1, FAM135A, FLOT1, GADD45B, GJD2, GLRX, GNAS, GPI, GPX2, GYG1, H3-3A, HADH, HMOX1, HNRNPA2B1, ID1, ID2, ID3, IDH2, IDS, IER2, IER3, IFI6, IFITM2, IFITM3, IL32, INS, ISG15, ITGAV, JUNB, KLF10, KLHDC8A, KLK1, KRT18, LDHA, LMNA, LMO1, LRP10, LRRC42, LY6E, MDH2, MIF, MMP7, MT1G, MTUS1, MVP, MX1, NDRG1, NPTX2, NRDC, OAS1, OLFM4, P4HB, PAPSS2, PARVB, PHF11, PKM, PLA2G1B, PLK2, PLOD2, PLSCR1, PNLIP, PPP1R1A, PRG4, PRR13, PRSS1, PRSS2, PRSS23, PRSS3, PRUNE2, PSME1, PTMA, RAB11B, RAB3IP, RASD1, RBM39, REG1A, REG1B, REG3A, RIC3, S100A11, SAFB2, SAMD11, SARAF, SAT1, SCG2, SDF2L1, SEC11C, SEMA4B, SERPINA1, SERPINB1, SERPING1, SHISAL2B, SIL1, SOCS2, SOCS3, SPINK1, SPP1, STAT1, STMN1, TAGLN2, TM4SF1, TMOD1, TMSB4X, TPM1, TUBA4A, VGF, ZFP36, ZFP36L1

Column: 12539_2022_513_MOESM4_ESM.xlsx-Delta__DEGs-Unnamed_0; 12539_2022_513_MOESM4_ESM.xlsx-Delta__DEGs-gene
Caption: Supplementary file4 (XLSX 323 KB)
Genes (23): CPA1, CTRB2, GCG, GTF3A, MPC2, MRPL18, MRPL51, MRPS6, MX1, NDUFA11, NDUFA12, NEDD8, PLA2G1B, POP4, PRSS1, PRSS2, REG1A, REG1B, SDF2L1, SPINK1, SST, TTR, UFD1

Column: 12539_2022_513_MOESM4_ESM.xlsx-PP__DEGs-Unnamed_0; 12539_2022_513_MOESM4_ESM.xlsx-PP__DEGs-gene
Caption: Supplementary file4 (XLSX 323 KB)
Genes (8): DHRS2, FGB, HMOX1, INS, ISG15, MX1, PRG4, SST

Column: 12539_2022_513_MOESM4_ESM.xlsx-Mesenchyme__DEGs-Unnamed_0; 12539_2022_513_MOESM4_ESM.xlsx-Mesenchyme__DEGs-gene
Caption: Supplementary file4 (XLSX 323 KB)
Genes (16): ACTB, ACTG1, CHGB, DAD1, FOS, GCG, IFI6, IL1B, MX1, NOP10, OLFM4, PRDX1, REG1A, REG1B, SPINK1, TUBA1B

Column: 12539_2022_513_MOESM4_ESM.xlsx-Upregulated_Secretory_genes-Unnamed_0
Caption: Supplementary file4 (XLSX 323 KB)
Genes (102): ADGRG1, AGRN, AGT, ALB, ANXA2, APCS, BMP5, C3, CD44, CFB, COL18A1, COL4A2, CPA1, CPB1, CRP, CRTAP, CTRB1, CTRB2, CTSB, CTSD, CXCL6, DEFB1, FAM3B, FGB, FGG, FGL1, GCG, GPI, GRN, GSN, GUCA2A, HABP2, IGFBP6, IGFBP7, IL1B, IL32, ISG15, ITIH5, KLK1, LAD1, LCN2, LEFTY1, LGALS2, LGALS3BP, LGALS9, LOXL4, LRG1, LYZ, MDK, MIF, MMP1, MMP7, MUC1, MUC13, MUC20, MXRA5, NICOL1, NMB, NPC2, NUCB2, OLFM4, P4HB, PCSK2, PDGFD, PLA2G1B, PNLIP, PON2, PPIA, PPIB, PRG4, PRSS1, PRSS2, PRSS23, PRSS3, RARRES2, REG1A, REG1B, REG3A, REG3G, RNASE1, SCG2, SDC4, SELENOP, SERPINA1, SERPINA3, SERPINA4, SERPINA5, SERPINA6, SERPING1, SFRP5, SMOC1, SMPDL3B, SPINK1, SPP1, TEX264, TFRC, TNFSF10, TTR, VGF, VTN, VWA1, WFDC2

Column: 12539_2022_513_MOESM5_ESM.xlsx-TableS2_PPI_network_parameter-display_name
Caption: Supplementary file5 (XLSX 17 KB)
Genes (101): ADGRG1, AGRN, AGT, ALB, ANXA2, APCS, BMP5, C3, CD44, CFB, COL18A1, COL4A2, CPA1, CPB1, CRP, CRTAP, CTRB1, CTRB2, CTSB, CTSD, CXCL6, DEFB1, FAM3B, FGB, FGG, FGL1, GCG, GPI, GRN, GSN, GUCA2A, HABP2, IGFBP6, IGFBP7, IL1B, IL32, ISG15, ITIH5, KLK1, LAD1, LCN2, LEFTY1, LGALS2, LGALS3BP, LGALS9, LOXL4, LRG1, LYZ, MDK, MIF, MMP1, MMP7, MUC1, MUC13, MUC20, MXRA5, NICOL1, NMB, NPC2, NUCB2, OLFM4, P4HB, PCSK2, PDGFD, PLA2G1B, PNLIP, PON2, PPIA, PPIB, PRG4, PRSS1, PRSS23, PRSS3, RARRES2, REG1A, REG1B, REG3A, REG3G, RNASE1, SCG2, SDC4, SELENOP, SERPINA1, SERPINA3, SERPINA4, SERPINA5, SERPINA6, SERPING1, SFRP5, SMOC1, SMPDL3B, SPINK1, SPP1, TEX264, TFRC, TNFSF10, TTR, VGF, VTN, VWA1, WFDC2

Column: 12539_2022_513_MOESM7_ESM.xlsx-list_of_downregulated_genes-List_of_downregulated_genes; 12539_2022_513_MOESM7_ESM.xlsx-downregulated_genes_all_Cell_ty-TableS4_downregulated_genes_all_Cell_type; 12539_2022_513_MOESM7_ESM.xlsx-downregulated_genes_all_Cell_ty-Unnamed_7
Caption: Supplementary file7 (XLSX 31 KB)
Genes (121): ACTG1, ALDH1A3, AQP3, ATF3, ATP5F1D, BIRC3, C19orf53, CAMTA2, CCN2, CDCP1, CDKN1A, CELA2A, CELA3A, CELA3B, CITED2, CLDN1, CLDN4, CLPS, COX6A1, CPE, CRYBA2, CXCL8, CYP1A1, CYP1B1, DAD1, DUOX2, DUOXA2, DUSP1, DUSP5, EIF1, ENO1, FGFBP1, FOSL1, FTL, FXYD5, G0S2, GAD2, GADD45A, GC, GP2, GPAT3, GTF3A, H1-2, HADH, HMGA1, HSP90AA1, HSP90AB1, IAPP, IER3, INS, ITGA2, KLF4, KLF6, LAMB3, LAMC2, MAFB, MALL, MET, MGLL, MISP, MPC2, MRPL18, MRPL51, MRPS6, MT2A, MTHFD2, MYC, NCEH1, NDUFA11, NDUFA12, NDUFS5, NEDD8, NFKBIA, NOP10, NPTX2, NPY, PARVB, PCSK1, PCSK1N, PHLDA1, PHLDA2, PI3, PLAUR, PLCE1, PLK2, POP4, PPP1R15A, PPP1R1A, PPY, PRDX1, RAB3B, RBP4, RNF7, S100A10, S100A6, S100A9, SCG3, SCG5, SCGN, SDF2L1, SEC11C, SERPINB2, SFN, SGMS2, SHISAL2B, SLC3A2, SLPI, SST, STMN1, TGFA, TIPARP, TM4SF1, TMEM38B, TNFRSF12A, TUBA1B, TUBA1C, TUBA4A, TUBB4B, UBC, UFD1, ZFP36

Column: 12539_2022_513_MOESM7_ESM.xlsx-downregulated_secretory_protein-List_of_downregulated_secretory_proteins
Caption: Supplementary file7 (XLSX 31 KB)
Genes (27): CCN2, CELA2A, CELA3A, CELA3B, CLPS, CXCL8, FGFBP1, GC, IAPP, INS, LAMB3, LAMC2, MET, NPTX2, NPY, PCSK1, PCSK1N, PI3, PPY, RBP4, S100A9, SCG3, SCG5, SFN, SLPI, SST, TGFA
